Paper: PMC3922746
Gene lists read by software from the paper's tables and supplementary files (Rummagene). Names were converted to human gene symbols, whatever the organism studied; row order is not kept.

Column: 1476-9255-11-3.nxml--Gene
Caption: transcriptase polymerase chain reaction (RT-PCR) was conducted in triplicates in a final volume of **1**  Forward and reverse primers of TLRs 2–4, TLR7 and TLR9TLR2AntisenseTLR3TLR4TLR7TLR9HPRT1
Genes (6): TLR4, HPRT1, TLR2, TLR7, TLR3, TLR9
